Paper: PMC10722981
Source: Rummagene, which extracts columns of genes from supplementary tables. Genes are given as human symbols even where the study used another organism, and not in the table's order.

Column: peerj-11-16209-s006.xls-genemania-network-Unnamed_2
Caption: co-localization, genetic interaction, pathway, physical interaction, predicted, or shared protein domain (Fig. 4 and **Table S6**)  Supplementary table 6The interaction between NOS3, CTH, EGFR and PD-L1 gene and their related genes retrieved from GeneMania database  Click here for additional data file
Genes (21): AKT1, ANXA2, CAV1, CBS, CDO1, CSK, DARS1, EGF, EGFR, EPS8, HSP90AB1, LYPLA1, MTHFD1, NOSIP, NOSTRIN, PDCD1, PIK3CA, PTPN1, SQOR, WASL, ZDHHC21
